Gene lists read by software from the paper's tables and supplementary files (Rummagene). Names were converted to human gene symbols, whatever the organism studied; row order is not kept.

Genes (5): DYRK1A MAPK15 CLK2 DYRK3 DYRK2
Column: pharmaceuticals-14-01170.nxml--Kinase
Caption: (with 10 uM ATP). Selected entries from the protein kinase profiling are shown in **Table 1**  Percent remaining inhibitory activity at high and low PST-001 concentration on a panel of protein kinases. The full profile data set is compiled in the Supplementary Information (Table S2)DYRK1ADYRK2DYRK3Aurora AAurora BGSK3βERK8CLK2

Paper: PMC8617627
